Gene lists read by software from the paper's tables and supplementary files (Rummagene). Names were converted to human gene symbols, whatever the organism studied; row order is not kept.

Genes (49): USP1, USP15, UVSSA, VAC14, VAMP4, VARS1, VENTX, VHL, VMA21, VPS37B, VPS4B, VPS54, VSX1, VTA1, VWA1, VWA3B, WAPL, WASL, WDFY1, WDR18, WDR45B, WDR46, WRAP53, XPO1, YAF2, YIPF4, YOD1, YPEL5, YWHAZ, ZBBX, ZBED5, ZBTB26, ZBTB6, ZC3H12C, ZC3H15, ZC3H3, ZC3H7B, ZCCHC8, ZDHHC12, ZDHHC17, ZDHHC21, ZER1, ZFAND6, ZFP41, ZFP91, ZFR, ZFR2, ZFYVE28, ZMIZ1
Column: spectrum.00100-25-s0002.pdf-66-UQCRH

Genes (41): DCTN4, DCUN1D1, DCUN1D4, DDT, DEK, DENND1B, DENND4C, DESI2, DEXI, DGCR2, DGCR6, DHX57, DIAPH3, DIDO1, DIPK2A, DIS3, DLGAP2, DLL4, DLST, DMRTA1, DMWD, DNAH10, DNAH12, DNAJB14, DNAJC21, DNAJC24, DNAJC25, DNAL4, DNASE1L3, DOCK5, DPCD, DPEP1, DPY19L3, DPY30, DR1, DRAM1, DRP2, DST, DTWD1, DYNC1H1, DYNC2I1
Column: spectrum.00100-25-s0002.pdf-67-DCTN4

Genes (38): MED25, MED4, MED6, MEF2A, MEGF11, MEIOB, METAP2, METRN, METTL3, MFSD8, MGAT4B, MICOS10, MICU2, MICU3, MIER1, MIF, MIIP, MINPP1, MIOS, MLH3, MMGT1, MMRN2, MOBP, MPC2, MPLKIP, MRFAP1, MROH1, MRPL15, MRPL4, MRPL41, MRPL42, MRPS18C, MRPS23, MRPS34, MRTFA, MSH4, MTDH, MTERF1
Column: spectrum.00100-25-s0002.pdf-67-MEA1

Genes (41): RTL5, RTL8C, RTN4R, RWDD3, RXFP1, RYK, SAA4, SAFB, SAFB2, SC5D, SCAMP1, SCAND1, SCCPDH, SCOC, SCYL2, SDF2, SDHB, SDHD, SEC14L5, SEC16B, SELENOF, SELL, SEPSECS, SEPTIN10, SEPTIN9, SERINC1, SERINC2, SERP1, SERPINA5, SETD2, SETD5, SETDB1, SF3A2, SFI1, SFN, SFT2D3, SGCZ, SGPP1, SH3BGRL, SH3D19, SH3GL1
Column: spectrum.00100-25-s0002.pdf-67-RTF2

Genes (34): ZMYND8, ZNF133, ZNF138, ZNF181, ZNF219, ZNF232, ZNF280D, ZNF282, ZNF284, ZNF302, ZNF319, ZNF41, ZNF441, ZNF449, ZNF502, ZNF514, ZNF534, ZNF536, ZNF551, ZNF566, ZNF575, ZNF621, ZNF639, ZNF644, ZNF654, ZNF704, ZNF92, ZNHIT6, ZNRF2, ZRANB2, ZSCAN29, ZSWIM1, ZSWIM6, ZSWIM9
Column: spectrum.00100-25-s0002.pdf-67-ZMYM5

Genes (46): AADAC, AAK1, AASDHPPT, ABCA1, ABCB8, ABCC1, ABCC4, ABCC5, ABCD1, ABCD3, ABCE1, ABCF1, ABCF3, ABHD16A, ABHD17A, ABHD17B, ABHD2, ABHD5, ABHD8, ABI1, ABI3, ABITRAM, ABLIM2, ACAD11, ACBD4, ACD, ACER3, ACIN1, ACO2, ACP1, ACSL5, ACTL10, ACTN4, ACTR10, ACTR1B, ACTR6, ACVR1C, ADAM10, ADAM11, ADAM20, ADAMTS13, ADAMTS7, ADAMTSL2, ADCK5, ADCY10, ADD3
Column: spectrum.00100-25-s0002.pdf-68-Gene

Genes (47): DRC8, EEA1, EEF1E1, EEF2, EEFSEC, EFCAB14, EFCAB7, EFEMP2, EFR3A, EGLN1, EHBP1L1, EIF1AX, EIF2AK3, EIF3E, EIF3M, EIF4A2, EIF4E, EIF4G1, EIF4H, ELAVL2, ELFN1, ELK4, ELL, ELL2, ELMOD2, ELP4, EMC2, EMC4, EMILIN1, EML4, ENAH, ENG, ENKD1, ENO1, ENPEP, ENPP1, ENPP7, ENTPD6, EPB41L4B, EPB41L5, EPC1, EPG5, EPHA5, EPHB3, EPM2AIP1, EPN1, EPS15
Column: spectrum.00100-25-s0002.pdf-68-Gene_1

Genes (43): HEMK2, MZT1, MZT2A, NAA11, NAA30, NAA40, NAA50, NAA60, NAB1, NADK2, NAF1, NAGS, NAMPT, NANP, NAP1L1, NAP1L2, NAPRT, NASP, NAT1, NBEAL1, NBN, NBPF3, NCAN, NCEH1, NCKAP5L, NCOR1, NCR1, NDFIP2, NDUFA5, NDUFAF4, NDUFAF6, NDUFS4, NDUFS7, NEDD4, NEIL1, NEK7, NELFA, NEMP1, NEU4, NEUROD6, NFAT5, NFIA, NFIB
Column: spectrum.00100-25-s0002.pdf-68-Gene_2

Genes (43): SLC35A1, SLC35A3, SLC35A4, SLC35A5, SLC35B3, SLC35C1, SLC35D1, SLC35F5, SLC36A4, SLC38A2, SLC39A1, SLC39A5, SLC39A6, SLC39A8, SLC39A9, SLC40A1, SLC41A2, SLC43A2, SLC47A2, SLC4A4, SLC7A14, SLC7A4, SLC9A7, SLC9C1, SLCO5A1, SLF1, SLFNL1, SLK, SMAD1, SMARCA4, SMARCAD1, SMARCB1, SMC2, SMCHD1, SMIM11, SMIM14, SMIM15, SMIM30, SMNDC1, SMPD4, SMTN, SNAPC2, SNAPC4
Column: spectrum.00100-25-s0002.pdf-68-Gene_3

Genes (47): ADGRA2, ADGRF1, ADGRG6, ADGRL1, ADGRL4, ADORA2B, ADPRM, ADSS2, AFDN, AFF1, AFMID, AFTPH, AGAP3, AGL, AGTR1, AHDC1, AIDA, AIF1, AIG1, AJM1, AK3, AK4, AKAP7, AKAP9, AKIRIN2, ALCAM, ALDH8A1, ALG1, ALG11, ALG6, ALKBH6, ALKBH8, ALS2, AMDHD2, AMIGO3, AMMECR1, AMY2B, AMZ2, ANAPC13, ANAPC4, ANGEL2, ANGPTL6, ANK3, ANKK1, ANKRD11, ANKRD12, ANKRD18B
Column: spectrum.00100-25-s0002.pdf-69-ADGB

Genes (43): ERBB4, ERBIN, ERC2, ERCC4, ERCC5, ERCC6, ERF, ERGIC2, ERI2, ERLIN2, ERO1A, ERO1B, ESAM, ESCO1, ESF1, ESPN, ESS2, ETAA1, ETFRF1, ETV3, EVI5L, EVPL, EWSR1, EXOC1, EXOC3, EXOC3L2, EXOC5, EXOC8, EXOG, EXOSC3, EXOSC8, EXTL2, F13B, FAAP100, FAAP20, FADS6, FAM133B, FAM135A, FAM161A, FAM167B, FAM193B, FAM199X, ZBED11
Column: spectrum.00100-25-s0002.pdf-69-EPS8L2

Genes (49): NFIC, NFKBIB, NFKBIL1, NFYB, NHLRC3, NIT2, NKAP, NKIRAS1, NKRF, NLRX1, NMD3, NME9, NMRK1, NMUR1, NOL12, NOP53, NOP58, NOTCH1, NOTCH2, NOTUM, NOXA1, NPFF, NPRL3, NPY1R, NR1D2, NR1H2, NR2C1, NR2F1, NRAS, NRIP1, NRIP3, NRK, NRROS, NRXN2, NSRP1, NT5C2, NT5C3A, NTAQ1, NTHL1, NUBP2, NUDT12, NUDT15, NUDT21, NUDT22, NUFIP2, NUP107, NUP133, NUP155, NUP54
Column: spectrum.00100-25-s0002.pdf-69-NFIC

Genes (41): SNCAIP, SNRK, SNX12, SNX13, SNX14, SNX18, SNX8, SOCS4, SOCS5, SON, SORBS2, SORBS3, SOX12, SOX13, SOX18, SP140L, SP2, SP3, SP5, SPACA6, SPAG16, SPAG9, SPATA2L, SPDYE12, SPEGNB, SPHK2, SPI1, SPIN1, SPIN2A, SPOCK1, SPOPL, SPPL2A, SREK1, SREK1IP1, SRM, SRP14, SRP9, SRPK1, SRPK2, SRRM1, SRSF1
Column: spectrum.00100-25-s0002.pdf-69-SNAPC4

Genes (47): ANKRD23, ANKRD26, ANKRD30A, ANKRD36B, ANKRD46, ANKRD49, ANKRD50, ANKRD61, ANO5, ANO6, ANP32E, ANXA11, AOC2, AP1AR, AP1G1, AP2A1, AP2A2, AP2M1, AP3D1, AP3S1, AP4B1, AP5B1, AP5M1, APBA3, APC, APC2, APOB, APOL1, APOOL, APPBP2, APTX, ARAF, ARAP2, ARF3, ARHGAP1, ARHGAP12, ARHGAP29, ARHGAP4, ARHGAP45, ARHGDIA, ARHGDIB, ARHGEF1, ARHGEF12, ARHGEF18, ARHGEF6, ARID1A, ARID4A
Column: spectrum.00100-25-s0002.pdf-70-ANKRD20A1

Genes (45): FAM217B, FAM228B, FAM50B, FAM76B, FAM8A1, FAM91A1, FAN1, FANCL, FASTKD1, FASTKD3, FAT4, FBRS, FBRSL1, FBXL12, FBXL15, FBXL18, FBXL4, FBXL6, FBXL8, FBXO11, FBXO28, FBXO3, FBXO38, FBXO44, FBXO46, FBXW4, FBXW5, FCHO1, FCHO2, FEM1B, FEM1C, FGD1, FGF10, FGF17, FGF21, FGFR1OP2, FGFRL1, FHIP1A, FIGN, FKTN, FLII, FMO4, FMO5, FN3K, TSLIG3B
Column: spectrum.00100-25-s0002.pdf-70-FAM20C

Genes (42): NUS1, NUTM2B, NXPE2, NXT2, OARD1, OAZ2, OBI1, OCIAD1, OCLN, ODAD2, ODR4, OGDH, OGFOD2, OGFR, OGT, OMA1, OPA1, OR13C3, OR5AN1, ORC2, ORC4, ORMDL1, OS9, OSBPL8, OSGIN2, OSTC, OSTM1, OTUD1, OTUD4, OXSM, P3H3, PACS1, PAH, PAICS, PAK4, PALM, PALS1, PAN3, PAPOLA, PARN, PARP4, PAXBP1
Column: spectrum.00100-25-s0002.pdf-70-NUP58

Genes (51): SRSF6, SS18, SSBP4, SSR1, SSX2IP, ST3GAL2, ST3GAL6, ST6GAL1, STAB1, STAG1, STAMBPL1, STARD3NL, STARD4, STARD8, STARD9, STBD1, STIM2, STK11, STK24, STK26, STK38L, STOML2, STOX1, STRN, STRN4, STT3B, STX10, STXBP2, STXBP3, STXBP5, STXBP5L, STYX, SUB1, SUCNR1, SUCO, SUDS3, SUGP1, SUMO1, SUMO2, SUMO3, SUPT20H, SUV39H2, SVOP, SWT1, SYCP3, SYDE1, SYMPK, SYNJ2BP, SYPL1, SYS1, SYT15
Column: spectrum.00100-25-s0002.pdf-70-SRSF10

Genes (47): ARID4B, ARL13B, ARL15, ARL17B, ARL2, ARL5B, ARL6IP1, ARL6IP5, ARL6IP6, ARL8B, ARMC5, ARMCX1, ARMCX4, ARPC1B, ARPC4, ARPP19, ARRDC1, ARVCF, ASCC3, ASF1A, ASL, ASPSCR1, ATAD1, ATAD2, ATG12, ATG13, ATG2A, ATG2B, ATG4C, ATL2, ATN1, ATP11C, ATP13A1, ATP13A3, ATP2C1, ATP5F1B, ATP5F1D, ATP5F1E, ATP5MC3, ATP6AP1, ATP6AP2, ATP6V0A1, ATP6V1A, ATP6V1C1, ATP8B1, ATR, DCPH1
Column: spectrum.00100-25-s0002.pdf-71-ARID4A

Genes (47): FNIP1, FOXA2, FOXJ3, FOXK1, FOXN2, FOXO3B, FOXP4, FPGT, FRMD3, FRMD5, FRS2, FRY, FSCN1, FSIP2, FTCD, FTH1, FTO, FUBP1, FUCA1, FYB2, FZD6, G2E3, G3BP2, GABPA, GABPB1, GAK, GALNT1, GAN, GARIN1A, GAS2L1, GASK1B, GATAD2A, GBP3, GC, GCC2, GCLC, GCLM, GCNA, GDA, GDAP2, GDF2, GET4, GFM2, GFOD1, GGT5, GIMAP6, GIN1
Column: spectrum.00100-25-s0002.pdf-71-FNDC3A

Genes (47): PCDH17, PCDHGA5, PCDHGB6, PCGF2, PCGF5, PCGF6, PCIF1, PCMTD2, PCNP, PCNX1, PCNX3, PCNX4, PCSK4, PDCD10, PDCD6IP, PDE6A, PDE8A, PDIA6, PDIK1L, PDLIM2, PDPR, PDS5B, PDZD4, PDZD8, PECAM1, PELP1, PER2, PERP, PEX1, PEX11B, PEX14, PEX19, PEX3, PEX5, PFKL, PGAP3, PGBD2, PGBD4, PGC, PGGT1B, PGK1, PGM1, PGRMC2, PHETA1, PHF10, PHF14, PHF20L1
Column: spectrum.00100-25-s0002.pdf-71-PCBP1

Genes (41): FASTKD4, TAB3, TADA1, TADA2A, TAF1, TAF2, TAF9, TAF9B, TANK, TAOK1, TAOK2, TAP2, TAPT1, TARDBP, TARS2, TAS2R30, TAS2R43, TASOR, TBC1D10A, TBC1D12, TBC1D15, TBC1D17, TBC1D2, TBC1D23, TBC1D8B, TBC1D9, TBCD, TBCE, TBCK, TBK1, TBL1XR1, TBL3, TBXA2R, TC2N, TCF12, TCF25, TCF3, TCIRG1, TCOF1, TCTN3, TDG
Column: spectrum.00100-25-s0002.pdf-71-SYT16

Genes (44): ATRX, ATXN2, ATXN7, AXIN1, B3GALT9, B4GALNT4, BACH1, BAG4, BAG6, BAP1, BAX, BAZ1A, BAZ1B, BAZ2B, BBLN, BBOX1, BBS10, BCAM, BCAP29, BCAP31, BCAR1, BCL2L12, BCL6, BCL6B, BCL7B, BCLAF1, BCLAF3, BCR, BDH2, BECN1, BEND4, BGN, BICRA, BID, BIRC2, BIVM, BLCAP, BLID, BLOC1S2, BMP2K, BMPR2, BNC2, BNIP2, SAMTOR
Column: spectrum.00100-25-s0002.pdf-72-ATRX

Genes (43): GJD3, GKAP1, GLCE, GLG1, GLMN, GLO1, GLOD5, GLRX2, GLYATL3, GMFB, GMIP, GNA11, GNA13, GNAI1, GNAI2, GNAQ, GNAS, GNB1L, GNB2, GNB4, GNL3L, GNRHR, GOLGA5, GOLGA8N, GOLGB1, GOLIM4, GOLM2, GOLT1B, GON4L, GON7, GOPC, GPBP1, GPC1, GPER1, GPHRB, GPM6A, GPR21, GPR65, GPRC5C, GPSM1, GPX1, GRAMD1A, GRAMD1C
Column: spectrum.00100-25-s0002.pdf-72-GIPC2

Genes (46): PHF6, PHIP, PHKA1, PHLDB2, PHLDB3, PHRF1, PHYKPL, PI16, PI4K2B, PIAS4, PICALM, PIGA, PIGB, PIGK, PIGP, PIGW, PIK3AP1, PIK3CA, PIK3R1, PIK3R2, PIK3R4, PIM3, PINK1, PINLYP, PIP5K1C, PITPNM1, PJA2, PKN1, PKN2, PLA2G4A, PLA2G6, PLA2R1, PLAC8L1, PLBD2, PLCB3, PLCD1, PLCE1, PLCL1, PLD1, PLEKHA8, PLEKHF2, PLEKHG4B, PLEKHG5, PLEKHH2, PLEKHH3, PLEKHM2
Column: spectrum.00100-25-s0002.pdf-72-PHF20L1

Genes (43): TEAD3, TEKTIP1, TELO2, TENM1, TENT2, TET2, TEX101, TFAM, TFE3, TFEB, TFPT, TG, TGFB1, TGFB1I1, TGFBR1, TGFBR3L, THAP12, THAP2, THAP6, THAP7, THAP8, THAP9, THEM4, THOC6, THOP1, THUMPD1, TIA1, TICAM1, TIMM29, TIPRL, TJP3, TKFC, TLE2, TLR1, TM2D1, TM2D3, TM9SF2, TM9SF3, TMA16, TMC6, TMCO1, TMED10, TMED2
Column: spectrum.00100-25-s0002.pdf-72-TDRD3

Genes (44): AKAP19, ARK2N, ARLN, BNIP3L, BOD1L1, BPNT2, BPTF, BRAT1, BRD1, BRD4, BRF1, BRMS1L, BRWD1, BSCL2, BTAF1, BTBD2, BTBD3, BTRC, BZW1, C10orf88, C14orf119, C18orf32, C1GALT1, C1GALT1C1, C1QTNF1, C1R, C1orf56, C2, C21orf58, C21orf91, C2CD5, C2orf69, C2orf92, C3orf22, C4orf46, C5, C5orf15, C5orf22, C6orf120, C6orf62, FERRY3, MTNAP1, PEX39, RLIG1
Column: spectrum.00100-25-s0002.pdf-73-BNIP2

Genes (45): GRHL2, GRIN2D, GRK2, GRTP1, GSDMB, GSG1L, GSK3A, GTF2A1, GTF2F1, GTF2H5, GTF3A, GTF3C3, GTPBP10, GUF1, GUSB, GYS2, H1-3, H2BC10, H3-3A, HAT1, HAUS3, HAUS6, HCAR3, HDAC10, HDAC3, HEATR1, HECA, HECTD2, HELQ, HERC3, HERC4, HEXD, HGS, HIPK3, HLX, HMBOX1, HMCES, HMG20A, HMGN4, HMGN5, HMGXB4, HNF4A, HNMT, HNRNPA1L3, HNRNPA2B1
Column: spectrum.00100-25-s0002.pdf-73-GRB14

Genes (42): PLK3, PLOD1, PLOD2, PLOD3, PLPBP, PML, PNPLA4, PNPLA8, PNPT1, PNRC2, POC1B, POLD1, POLE3, POLG, POLI, POLR1F, POLR2A, POLR2B, POLR2E, POLR2L, POLRMT, POMK, PON2, POR, POT1, POU2F1, POU5F1B, POU5F2, PPA2, PPAN, PPARD, PPCS, PPDPF, PPEF2, PPFIA3, PPID, PPIG, PPIP5K2, PPP1CB, PPP1CC, PPP1R12A, PPP1R13L
Column: spectrum.00100-25-s0002.pdf-73-PLEKHM2

Genes (44): CDC50A, CDC50B, TMED7, TMEM106B, TMEM123, TMEM165, TMEM167A, TMEM167B, TMEM168, TMEM170B, TMEM181, TMEM182, TMEM184B, TMEM221, TMEM230, TMEM238, TMEM25, TMEM250, TMEM254, TMEM260, TMEM265, TMEM33, TMEM42, TMEM45A, TMEM59, TMEM60, TMEM64, TMEM65, TMEM82, TMEM87B, TMOD3, TMTC3, TMX1, TMX3, TMX4, TNFAIP1, TNFRSF1A, TNFRSF25, TNFSF12, TNIP1, TNK2, TNKS, TNKS2, TNN
Column: spectrum.00100-25-s0002.pdf-73-TMED7

Genes (40): C9orf72, C9orf78, CABIN1, CACTIN, CACUL1, CALCRL, CALM2, CALML6, CALU, CAMK2B, CAMK2D, CAMSAP2, CAMSAP3, CAMTA2, CAND1, CAPN15, CAPN7, CAPS2, CAPZA1, CAPZA2, CARF, CARM1, CARNMT1, CASD1, CASKIN2, CAVIN3, CBFA2T3, CBLL1, CBR4, CBX3, CBX6, CC2D1A, CCAR1, CCAR2, CCDC107, CCDC112, CCDC117, CCDC121, CCDC124, CCDC125
Column: spectrum.00100-25-s0002.pdf-74-C9orf72

Genes (47): HNRNPC, HNRNPD, HNRNPLL, HNRNPUL2, HOOK1, HOOK2, HOOK3, HOXB2, HRAS, HS2ST1, HSD17B11, HSD17B13, HSF1, HSP90AA1, HSPA14, HSPB1, HSPBP1, HUS1, HUWE1, ICE1, ICMT, ID2, IDE, IER2, IFI44L, IFIT5, IFNGR1, IFT46, IFT74, IFT88, IGFLR1, IGSF8, IKBIP, IL27, IL6ST, IMMP1L, IMPACT, INF2, INO80E, INPP5B, INPP5E, INSIG2, INTS1, INTS8, IPMK, IPO5, IPO7
Column: spectrum.00100-25-s0002.pdf-74-HNRNPA2B1

Genes (45): PPP1R16A, PPP1R2, PPP1R37, PPP1R3E, PPP1R9B, PPP2R1A, PPP2R5E, PPP4R2, PPP4R3A, PPP4R3B, PPP4R4, PPP6C, PPP6R1, PPP6R3, PRCC, PRDM1, PRDX3, PRELID3B, PRELP, PREX2, PRG4, PRICKLE3, PRIM1, PRIM2, PRKAA1, PRKAB2, PRKACB, PRKAR1A, PRKAR2A, PRKCSH, PRKCZ, PROS1, PRPF3, PRPF39, PRPF40A, PRPS1, PRPSAP1, PRR12, PRR14, PRRC1, PRRC2A, PRRC2B, PRRC2C, PRRG1, PRRG4
Column: spectrum.00100-25-s0002.pdf-74-PPP1R15B

Genes (44): TNRC18, TNRC6B, TNXB, TOLLIP, TOM1, TOMM20, TONSL, TOP2B, TOPORS, TOX2, TP53I11, TP53I13, TP53INP1, TP53INP2, TPD52, TPMT, TPP2, TPR, TPRG1, TPT1, TRABD, TRAF3IP2, TRAF6, TRAF7, TRAK2, TRAM1, TRAPPC1, TRAPPC11, TRAPPC13, TRAPPC6B, TRAPPC8, TRAPPC9, TRIAP1, TRIM13, TRIM23, TRIM26, TRIM28, TRIM32, TRIM33, TRIM56, TRIOBP, TRIP12, TRIQK, TRMT10A
Column: spectrum.00100-25-s0002.pdf-74-TNRC18

Genes (49): CCDC13, CCDC14, CCDC24, CCDC30, CCDC34, CCDC39, CCDC50, CCDC57, CCDC59, CCDC82, CCDC85B, CCDC9, CCDC90B, CCDC92, CCDC97, CCNC, CCNG1, CCNG2, CCNT1, CCNT2, CCPG1, CCR10, CD164, CD248, CD46, CD47, CD63, CD7, CDC14A, CDC27, CDC37L1, CDC40, CDC42BPA, CDC42EP1, CDC42EP2, CDC42SE2, CDCA7, CDH12, CDH26, CDH3, CDK11B, CDK2AP1, CDKL1, CDO1, CDYL2, CEACAM19, CEACAM8, CEBPZOS, CELSR3
Column: spectrum.00100-25-s0002.pdf-75-CCDC126

Genes (46): IPO8, IQCB1, IQCN, IREB2, IRF2BP1, IRF2BPL, ISCU, ISOC1, ISYNA1, ITCH, ITFG1, ITGA6, ITGAV, ITM2B, ITPR3, ITPRID2, JADE3, JARID2, JDP2, JKAMP, JMJD8, JOSD2, KANK3, KARS1, KAT2B, KAT7, KATNAL1, KATNAL2, KATNBL1, KBTBD3, KBTBD7, KBTBD8, KCNQ1, KCTD13, KCTD7, KCTD9, KDM4B, KDM5A, KHDRBS2, KHSRP, KIAA0825, KIAA0930, KIAA1143, KIF18A, KIF1C, KIF20B
Column: spectrum.00100-25-s0002.pdf-75-IPO8

Genes (42): PSKH1, PSMA1, PSMA4, PSMB9, PSMC1, PSMC6, PSMD12, PSME3IP1, PSMG1, PTAR1, PTBP2, PTBP3, PTCD2, PTCD3, PTEN, PTER, PTPN13, PTPN4, PTPRJ, PTTG1IP2, PUM2, PURA, PUS10, PUS7L, PVRIG, PXMP2, PYCR2, QKI, QTRT1, RAB11FIP3, RAB14, RAB18, RAB1B, RAB22A, RAB28, RAB2A, RAB2B, RAB33B, RAB3IL1, RAB40C, RAB7A, RAB8B
Column: spectrum.00100-25-s0002.pdf-75-PRSS50

Genes (45): TRMT1L, TRMT61A, TRO, TRPV4, TSC1, TSC22D2, TSG101, TSNAXIP1, TSPAN31, TSPAN6, TSPYL4, TSTD2, TTC21A, TTC32, TTC33, TTF1, TTYH3, TUBGCP2, TUG1, TUT7, TVP23A, TVP23B, TWSG1, TXNDC16, TXNDC5, TXNL1, TXNRD2, TXNRD3, U2SURP, UACA, UBA3, UBA6, UBA7, UBALD1, UBAP2, UBE2D1, UBE2D3, UBE2E3, UBE2G1, UBE2K, UBE2N, UBE2V2, UBE3D, UBE4A, UBLCP1
Column: spectrum.00100-25-s0002.pdf-75-TRMT13

Genes (43): CENPC, CEP120, CEP170, CEP350, CEP44, CEP57, CEP57L1, CEP70, CEP72, CEP85L, CEP95, CEPT1, CERCAM, CERS6, CETN3, CFAP298, CFAP410, CFAP70, CFH, CFI, CFL1, CFL2, CGGBP1, CHADL, CHAF1A, CHCHD4, CHD7, CHD9, CHERP, CHM, CHMP2B, CHMP6, CHORDC1, CHRAC1, CHRNA10, CHRNA4, CHTOP, CIAO3, CIC, CIDEB, CILK1, CIRSR, CIZ1
Column: spectrum.00100-25-s0002.pdf-76-CENPB

Genes (44): KIF3A, KIF5B, KIFC3, KLF12, KLF16, KLHL15, KLHL24, KLHL34, KLHL9, KMT2B, KMT2E, KMT5B, KNL1, KNOP1, KPNA3, KPNA6, KRAS, KRI1, KRR1, KRTAP5-6, KYAT1, KYAT3, L3MBTL1, LACC1, LACTB, LACTB2, LAMTOR3, LAMTOR5, LANCL1, LAPTM4A, LARP1B, LARP7, LBR, LCLAT1, LCN2, LCORL, LEMD3, LENG9, LGR4, LIG3, LIG4, LIMK1, LIMS1, LIN7A
Column: spectrum.00100-25-s0002.pdf-76-KIF21A

Genes (44): RABGAP1L, RABGGTA, RABL6, RAD17, RAD18, RAD23A, RAD23B, RAI1, RALA, RALBP1, RALGAPA1, RALGAPA2, RALGPS2, RALY, RANBP2, RANBP3, RANBP6, RANGAP1, RAP1B, RAP1GDS1, RAP2A, RAP2C, RARA, RASA2, RASIP1, RASSF8, RBBP8, RBBP9, RBCK1, RBL2, RBM12, RBM12B, RBM14, RBM15, RBM26, RBM28, RBM38, RBM41, RBM48, RBMS1, RBMX, RBMX2, RBMXL1, RBPMS2
Column: spectrum.00100-25-s0002.pdf-76-RABEP2

Genes (45): UBR2, UBR3, UBR5, UBTD1, UBXN11, UBXN2B, UBXN4, UBXN6, UBXN8, UFL1, UFM1, UGCG, UGGT2, UGT1A7, UGT3A1, UHMK1, UHRF2, UNC119, UNC5CL, UNC5D, UNK, UPF2, UPF3A, UPF3B, UPP1, UQCC3, UQCRB, UROC1, USF3, USO1, USP12, USP15, USP25, USP34, USP37, USP40, USP47, USP49, USP6NL, USP8, USP9X, USPL1, UTP25, VAC14, VAMP4
Column: spectrum.00100-25-s0002.pdf-76-UBR1

Genes (45): CLASP2, CLCN3, CLCN7, CLDN11, CLDN12, CLDN3, CLEC16A, CLEC3B, CLEC4D, CLIC4, CLPTM1, CLSPN, CLSTN1, CLSTN3, CLTC, CMPK1, CMTM6, CMTR2, CNBP, CNEP1R1, CNGB1, CNGB3, CNIH1, CNOT1, CNOT2, CNOT3, CNOT6, CNPPD1, CNTNAP1, CNTROB, COA5, COASY, COBLL1, COG4, COG5, COG6, COL18A1, COL1A1, COL2A1, COL6A1, COL6A2, COLQ, COMMD4, COMMD5, COP1
Column: spectrum.00100-25-s0002.pdf-77-CKS2

Genes (44): LIN7B, LINGO1, LIPF, LMAN1, LMBRD1, LMF2, LMNA, LMNTD2, LMO2, LMO4, LMOD3, LMTK2, LNPEP, LONP1, LONRF1, LPAR4, LPAR6, LPXN, LRBA, LRFN3, LRRC14, LRRC2, LRRC40, LRRC45, LRRC4B, LRRC8B, LRRC8C, LRRC8D, LRRCC1, LRSAM1, LRWD1, LSM8, LTBP4, LTBR, LTC4S, LTN1, LUC7L2, LUC7L3, LY6G5B, LYG1, LYG2, LYPLA1, LYPLAL1, LYRM4
Column: spectrum.00100-25-s0002.pdf-77-LIN7A

Genes (46): RC3H1, RC3H2, RCBTB1, RCBTB2, RCCD1, RCN2, RECQL4, REEP5, RELCH, RELL1, REN, REPIN1, REPS2, REST, REX1BD, REXO4, RFX1, RFX3, RFX7, RGPD3, RGPD5, RGS1, RGS12, RGS19, RGS22, RGSL1, RHBDF2, RHBDL1, RHOG, RHOQ, RHOT1, RICTOR, RIDA, RIF1, RILPL1, RIMOC1, RIN3, RIPK1, RIPOR1, RLF, RLIM, RMDN2, RMI1, RNASE4, RNASEH2B, RND3
Column: spectrum.00100-25-s0002.pdf-77-RC3H1

Genes (48): VARS1, VASN, VASP, VEGFB, VHL, VMA21, VMO1, VPS13A, VPS26B, VPS35, VPS36, VPS37A, VPS37B, VPS41, VPS45, VPS4A, VPS50, VPS53, VPS54, VPS9D1, VRK3, VSTM2A, VTA1, VWA2, VWC2, WAC, WAPL, WAS, WASHC2C, WASHC4, WBP4, WDFY1, WDR11, WDR18, WDR24, WDR26, WDR36, WDR44, WDR62, WDR72, WDR74, WDR75, WDR83, WDR86, WDR87, WDR89, WDR90, WDSUB1
Column: spectrum.00100-25-s0002.pdf-77-VAMP4

Genes (48): COPB1, CORIN, CORO1B, COX11, COX20, COX7A2, CPA3, CPB2, CPD, CPEB2, CPEB4, CPNE3, CPNE7, CPNE8, CPSF1, CPSF7, CPTP, CRAT, CRBN, CREB1, CREBL2, CREBRF, CREG1, CRIP2, CRIPT, CRLS1, CRTC1, CSF1, CSK, CSNK1D, CSNK1G2, CSNK1G3, CSNK2A2, CSPG4, CSPP1, CSRNP3, CSRP1, CSTF3, CTBP1, CTDSPL2, CTIF, CTNNAL1, CTSO, CTU2, CUEDC1, CUL4B, CUX1, CWC22
Column: spectrum.00100-25-s0002.pdf-78-COP1

Genes (44): LYSMD3, LYST, LZTFL1, MACF1, MACROD1, MAF, MAFB, MAFG, MAGED1, MAGEH1, MAGI3, MAGIX, MAL2, MALSU1, MAN1A1, MAN1A2, MAN2A1, MAN2B2, MANEA, MAOB, MAP10, MAP1S, MAP2K2, MAP3K11, MAP3K2, MAP3K7, MAP4K3, MAP7D1, MAPK1IP1L, MAPK6, MAPK7, MAPK8, MAPKAPK2, MARCHF1, MARCHF6, MARCHF7, MARCKS, MARCO, MARF1, MARK2, MARK3, MARK4, MATK, MATR3
Column: spectrum.00100-25-s0002.pdf-78-LYRM9

Genes (41): RNF114, RNF126, RNF128, RNF13, RNF138, RNF139, RNF141, RNF144B, RNF19A, RNF2, RNF208, RNF214, RNF216, RNF217, RNF38, RNGTT, RNH1, RNPC3, RNPEPL1, RNPS1, ROCK1, ROGDI, RPA2, RPL19, RPL28, RPL7A, RPRD1A, RPS27, RPS6KA4, RPS6KB1, RPS6KC1, RPTOR, RPUSD1, RRAS2, RRBP1, RRM1, RRM2B, RSBN1L, RSRC2, RTCB, RTF1
Column: spectrum.00100-25-s0002.pdf-78-RNF11

Genes (47): WTAP, WWC2, WWOX, WWP1, WWP2, WWTR1, XAB2, XPA, XPO1, XPR1, XRCC3, XRCC4, XRCC6, XRN1, XYLT2, YAE1, YAF2, YARS1, YEATS4, YIF1A, YIPF2, YIPF3, YIPF5, YJU2, YJU2B, YOD1, YPEL5, YTHDC2, YTHDF3, YWHAB, YWHAZ, ZBBX, ZBED5, ZBTB1, ZBTB10, ZBTB18, ZBTB20, ZBTB26, ZBTB33, ZBTB41, ZBTB45, ZBTB6, ZBTB7A, ZC3H13, ZC3H18, ZC3H4, ZC3H8
Column: spectrum.00100-25-s0002.pdf-78-WFIKKN1

Genes (47): CWF19L2, CXADR, CXCL9, CXXC4, CXXC5, CYBA, CYBC1, CYBRD1, CYLD, CYP24A1, CYP27C1, CYP2A7, CYP2R1, CYP39A1, CYP46A1, CYP4V2, CYSTM1, CYYR1, D2HGDH, DAAM1, DACH1, DAGLB, DALRD3, DAO, DAZAP2, DCAF17, DCBLD2, DCLK2, DCLRE1A, DCLRE1C, DCP1A, DCP2, DCTD, DCTN4, DCUN1D1, DCUN1D2, DCUN1D4, DDA1, DDX49, DDX54, DDX6, DDX60L, DEK, DENND1A, DENND1B, DENND2A, DENND2C
Column: spectrum.00100-25-s0002.pdf-79-CWF19L2

Genes (44): MAZ, MBD6, MBNL1, MBOAT7, MBTD1, MCL1, MCTS1, MDM4, MEAK7, MED10, MED14, MED15, MED16, MED17, MED18, MED21, MED23, MED24, MED25, MED4, MEFV, MEIS1, MEPCE, METTL14, METTL15, METTL22, METTL4, METTL9, MEX3C, MFAP1, MFAP3, MFAP3L, MFSD1, MFSD8, MGLL, MGRN1, MIA2, MIA3, MIB1, MIB2, SAXO6, SLC60A2, SLC68A1, SLC71A1
Column: spectrum.00100-25-s0002.pdf-79-MAZ

Genes (49): RTN4, RTN4RL1, RTRAF, RUBCN, RUNDC1, RWDD2A, RWDD3, RWDD4, RYBP, RYK, SACM1L, SAFB, SAFB2, SAMD1, SAMD14, SAMD4B, SAMD8, SAR1B, SART1, SASS6, SAXO2, SBDS, SBNO1, SBNO2, SCAF1, SCAF4, SCAF8, SCAMP1, SCAMP2, SCAMP3, SCAMP4, SCAND1, SCAP, SCARF2, SCFD1, SCML1, SCN1A, SCOC, SCRIB, SCRN3, SCUBE3, SCX, SCYL2, SDCBP, SDE2, SDHC, SEC14L3, SEC61A1, SEC61G
Column: spectrum.00100-25-s0002.pdf-79-RTL6

Genes (45): ZBTB35, ZDHHC17, ZDHHC21, ZEB1, ZFAND1, ZFAND6, ZFC3H1, ZFHX4, ZFP1, ZFP91, ZFPL1, ZFPM1, ZFR, ZFYVE16, ZFYVE28, ZHX1, ZKSCAN2, ZKSCAN3, ZKSCAN8, ZMYM2, ZMYM4, ZMYM5, ZMYM6, ZMYND11, ZNF10, ZNF112, ZNF12, ZNF136, ZNF141, ZNF146, ZNF148, ZNF154, ZNF180, ZNF181, ZNF184, ZNF189, ZNF205, ZNF213, ZNF219, ZNF23, ZNF24, ZNF248, ZNF260, ZNF266, ZNF267
Column: spectrum.00100-25-s0002.pdf-79-ZDBF2

Genes (46): DENND6A, DENND6B, DEPDC7, DERL1, DESI1, DESI2, DEXI, DGCR8, DGKQ, DGKZ, DHRS1, DHTKD1, DHX9, DICER1, DIO3, DIPK1A, DIS3, DISC1, DLG1, DLGAP3, DLGAP4, DLST, DMTN, DMXL1, DNA2, DNAH9, DNAI7, DNAJB14, DNAJB2, DNAJB4, DNAJC10, DNAJC2, DNAJC24, DNAJC8, DNMBP, DNMT1, DOCK3, DOCK5, DOCK6, DOHH, DOLK, DONSON, DOP1A, DPM1, DPM2, DPM3
Column: spectrum.00100-25-s0002.pdf-80-DENND6A

Genes (48): MICALL1, MICU2, MICU3, MID2, MIDEAS, MIER1, MIER2, MIER3, MIF, MINDY3, MINK1, MINPP1, MIOS, MISP3, MKLN1, MLLT1, MLXIP, MMADHC, MMGT1, MNT, MOB1A, MOBP, MOCS1, MOGS, MON2, MORC3, MORF4L1, MORF4L2, MORN4, MOSMO, MOSPD1, MPC1, MPG, MPHOSPH8, MREG, MRNIP, MROH1, MRPL12, MRPL18, MRPL39, MRPL4, MRPL42, MRPL49, MRPL50, MRPS10, MRPS18A, MRRF, MRTFA
Column: spectrum.00100-25-s0002.pdf-80-MICALL1

Genes (46): SECISBP2L, SEL1L, SELENOF, SELENOT, SEMA3F, SEMA6C, SENP5, SENP6, SENP7, SEPSECS, SEPTIN11, SEPTIN7, SEPTIN9, SERINC1, SERPINA12, SESN3, SETD1A, SETD2, SETD7, SETD9, SETX, SF3A1, SF3A2, SF3B1, SF3B2, SF3B4, SFPQ, SFT2D3, SGPP1, SGSH, SGTA, SH3BGRL, SH3BP1, SH3BP4, SH3BP5, SH3BP5L, SH3GL1, SH3GLB1, SHF, SHKBP1, SHOC2, SHPRH, SHQ1, SHROOM1, SIGLEC7, SIKE1
Column: spectrum.00100-25-s0002.pdf-80-SEC62

Genes (45): ZNF280D, ZNF282, ZNF283, ZNF302, ZNF319, ZNF322, ZNF326, ZNF334, ZNF33B, ZNF345, ZNF385A, ZNF398, ZNF407, ZNF408, ZNF414, ZNF420, ZNF433, ZNF449, ZNF451, ZNF461, ZNF480, ZNF487, ZNF507, ZNF510, ZNF512, ZNF518A, ZNF524, ZNF543, ZNF562, ZNF566, ZNF569, ZNF574, ZNF577, ZNF579, ZNF596, ZNF598, ZNF608, ZNF626, ZNF628, ZNF638, ZNF639, ZNF641, ZNF644, ZNF654, ZNF668
Column: spectrum.00100-25-s0002.pdf-80-ZNF28

Genes (24): DPY19L3, DPY19L4, DRAM2, DSC2, DST, DSTN, DSTYK, DTWD1, DTX2, DUS1L, DUS3L, DVL1, DYNC2LI1, DYNLT3, DYRK1A, DZANK1, EARS2, EBAG9, EBF4, EBLN2, EBNA1BP2, ECHDC3, EDC4, EDEM3
Column: spectrum.00100-25-s0002.pdf-81-DPP3

Genes (28): MSANTD2, MSH3, MSL1, MTDH, MTERF3, MTHFS, MTLN, MTMR10, MTMR12, MTMR2, MTPN, MTRFR, MTUS1, MTX2, MTX3, MVB12A, MXD4, MYBBP1A, MYBL1, MYH14, MYH9, MYL12B, MYL9, MYLK, MYNN, MYO15A, MYO18A, MYSM1
Column: spectrum.00100-25-s0002.pdf-81-MS4A4E

Genes (28): SIN3B, SIPA1, SIPA1L3, SIRT1, SIX4, SIX5, SKI, SKIL, SLC16A3, SLC17A2, SLC17A5, SLC19A2, SLC22A24, SLC25A10, SLC25A23, SLC25A27, SLC25A28, SLC25A40, SLC25A45, SLC25A46, SLC29A3, SLC2A4RG, SLC30A5, SLC30A6, SLC30A9, SLC31A1, SLC34A2, SLC67A1
Column: spectrum.00100-25-s0002.pdf-81-SIN3A

Genes (28): ZNF680, ZNF684, ZNF688, ZNF691, ZNF7, ZNF700, ZNF728, ZNF768, ZNF770, ZNF771, ZNF776, ZNF777, ZNF780A, ZNF787, ZNF799, ZNF805, ZNF837, ZNF84, ZNF850, ZNF852, ZNF92, ZNHIT2, ZRANB2, ZSCAN26, ZSCAN30, ZXDA, ZYG11B, ZYX
Column: spectrum.00100-25-s0002.pdf-81-ZNF678

Paper: PMC12211054 (part 5 of 5)
